Gene lists read by software from the paper's tables and supplementary files (Rummagene). Names were converted to human gene symbols, whatever the organism studied; row order is not kept.

Genes (32): CCNT1, CD79B, CD82, CETN3, CST1, EXPH5, FASLG, FBXO32, GCNT2, HPGD, IL17RA, ITGA5, KLHDC8B, MLF1, MPZL2, OASL, PHLDA1, RALGPS2, ROGDI, SDC4, SKI, SLC7A5, SMAD7, TIPE2, TLR10, TNFSF14, UAP1, ULBP2, VPS37B, XAGE5, ZC3H12A, ZNF385D
Column: fsoa-02-96-s2.docx-0-Gene; fsoa-02-96.nxml-Table_2-Gene
Caption: Click here for additional data file

Genes (30): CCNT1, CD79B, CD82, CETN3, EXPH5, F3, FASLG, GCNT2, HPGD, IL17RA, ITGA5, KLHDC8B, MLF1, MPZL2, OASL, PHLDA1, RALGPS2, ROGDI, SDC4, SKI, SLC7A5, SMAD7, TIPE2, TLR10, TNFSF14, UAP1, ULBP2, VPS37B, XAGE5, ZNF385D
Column: fsoa-02-96.nxml-Table_3-Gene
Caption: set. Only expression of SDC-4 significantly (negatively) correlated with OS in the validation set (**Table 5**)  Validation of 15 candidate genes using different 23 glioblastoma multiforme patients in a validation setSDC4HPGDPHLDA1VPS37BOASLTNFSF14FASLGUAP1SLC7A5FOXO32SKIEXPH5ULBP2ZC3H12aCCNT1

Genes (13): CCNT1, EXPH5, FASLG, HPGD, OASL, PHLDA1, SDC4, SKI, SLC7A5, TNFSF14, UAP1, ULBP2, VPS37B
Column: fsoa-02-96.nxml-Table_5-Gene

Paper: PMC5241910
